Paper: PMC10273735
Source: Rummagene, which extracts columns of genes from supplementary tables. Genes are given as human symbols even where the study used another organism, and not in the table's order.

Column: 12864_2023_Article_9353.pdf-5-Gene_symbol
Genes (13): ADPGK, AKR1A1, CPT1A, ENOSF1, FGGY, G6PC2, IRS2, MPI, PCK1, PFKFB4, PPP1CC, PPP1R3C, UXS1

Column: 12864_2023_Article_9353.pdf-7-FGGY
Genes (5): ABCB8, IRS2, SLC12A9, SOX4, TMEM64

Column: 12864_2023_9353_MOESM2_ESM.xlsx-DE-genes_acid-vs-control_pv0_01-Unnamed_5
Caption: Among the 16.816 genes analysed, we detected **2**  Supplementary Material 2
Genes (170): ABCB8, ACOX1, ACTB, ACTL6A, ADGRG7, ADPGK, AFF4, AGMAT, AIMP1, AIP, AKAP7, AKR1A1, AMOTL2, ANK3, ANTKMT, AP1S2, ARRDC3, ATRN, BIN1, BMPER, BRF1, BTF3L4, BTG3, CACNA1B, CALU, CAMK2G, CAMKMT, CAMSAP1, CC2D2A, CCND2, CCNYL1, CD58, CDR2L, CFHR4, CLASP1, CMTR1, COA8, CORO1C, CPT1A, CREB3L1, CRLF3, CROCC, CSRP2, CTDSPL2, CYP27A1, DACT2, DHFR, DIO1, DNAH8, DNAJA1, DNASE2B, DNPH1, DOK1, ENOSF1, ERLEC1, F11, FBLN2, FBRSL1, FGGY, FZD4, G6PC2, GBA1, GDE1, GIMAP8, GJB4, GRAMD1C, GRID1, GUCA1A, HAPLN1, HEBP2, HNRNPD, HP, HSPA1A, ID1, IDO2, IL1R1, IRS2, KCTD6, KLHDC4, KLK6, KMT5A, LAMA3, LDHD, LMAN1, LRRC58, LSM14B, LUC7L3, LYSMD1, MAFK, MAL2, MFAP4, MOV10L1, MPI, MYO18B, NCK2, NECTIN1, NEDD1, NOMO2, NUAK2, OLFM1, PAOX, PARP14, PBRM1, PCK1, PELO, PEPD, PERP, PFKFB4, PIGA, PLA2G7, PLAA, PLXNA4, PLXNC1, PON2, PPP1CC, PPP1R14C, PPP1R15B, PPP1R21, PPP1R3C, PRR18, PRRG4, PRTFDC1, PRXL2B, PTH1R, RAB35, RASGEF1C, RBM8A, RFX2, RGR, RGS1, RNF130, ROMO1, RUFY2, SAMD9L, SCAMP4, SEC23A, SELP, SERPINE1, SGPL1, SIN3B, SKIL, SLC12A9, SLC15A2, SLC47A1, SLC5A6, SLC60A1, SMPD1, SMPDL3A, SOX4, SRC, SRRD, TCN2, TENT5C, THSD4, TKFC, TKT, TM4SF1, TMEM64, TRAPPC10, TSPAN33, TTC27, TXNRD1, UFC1, UNC45A, UNC5B, UXS1, VDAC3, WTAP, ZDHHC18, ZRANB1

Column: 12864_2023_9353_MOESM4_ESM.xlsx-Genes_dif_exp_between_days-Unnamed_5
Caption: various biological processes were shown differentially expressed between the two sampling days (additional Table **4**)  Supplementary Material 4
Genes (15): BTD, CCND2, CLASP1, DNAL4, F2R, ID1, IL1R1, MAP3K7, PIK3R1, PPP1R21, PRUNE1, SAMD9, SAMD9L, ST8SIA6, TIFA

Column: 12864_2023_Article_9353.nxml--Gene_symbol
Caption: genes involved in cell adhesion were down- and up-regulated in group A, respectively (Table **5**)  Genes involved in the process of cell adhesion regulated (p-value ≤ 0.01) by OA in the liver of D. labraxNCK2DACT2CLASP1TNR14PBRM1PLXNA4LAMA3FZD4CORO1CSELPPLXNC1FBLN2SRCSOX4ANK3ACTBACTL6ASERPINE1PCK1
Genes (18): ACTB, ACTL6A, ANK3, CLASP1, CORO1C, DACT2, FBLN2, FZD4, LAMA3, NCK2, PBRM1, PCK1, PLXNA4, PLXNC1, SELP, SERPINE1, SOX4, SRC

Column: 12864_2023_9353_MOESM3_ESM.xlsx-comp_liver_olf-Unnamed_1
Caption: Among the 2**3**  Supplementary Material 3
Genes (75): ABCB8, ACTB, ACTL6A, ADPGK, AFF4, AGMAT, AIP, AKAP7, ANK3, AP1S2, CACNA1B, CALU, CAMK2G, CAMKMT, CAMSAP1, CC2D2A, CCND2, CD58, CDR2L, CFHR4, CMTR1, COA8, CPT1A, CROCC, CTDSPL2, CYP27A1, DACT2, DNAJA1, ENOSF1, FBRSL1, GBA1, GDE1, GIMAP8, HNRNPD, HP, HSPA1A, ID1, IL1R1, IRS2, KMT5A, LAMA3, LMAN1, LUC7L3, MYO18B, NECTIN1, NEDD1, NOMO2, PBRM1, PELO, PEPD, PERP, PIGA, PLAA, PLXNA4, PPP1CC, PPP1R21, PPP1R3C, PRR18, PRRG4, PTH1R, ROMO1, RUFY2, SAMD9L, SEC23A, SERPINE1, SLC5A6, SLC60A1, SMPD1, TCN2, TENT5C, TKT, TRAPPC10, UXS1, VDAC3, ZRANB1
